Paper: PMC12008534
Gene lists read by software from the paper's tables and supplementary files (Rummagene). Names were converted to human gene symbols, whatever the organism studied; row order is not kept.

Column: BLOODA_ADV-2024-014948-mmc1.pdf-0-BCOR
Genes (11): ASXL1, ATRX, BCOR, DNMT3A, ETV6, EZH2, JAK2, KDM6A, SF3B1, TP53, WT1

Column: BLOODA_ADV-2024-014948-mmc1.pdf-1-TET2
Genes (12): ASXL1, BCOR, CUX1, DNMT3A, ETV6, GNAS, IKZF1, JAK2, NOTCH1, TET2, TP53, ZRSR2
